Paper: PMC4527672
Source: Rummagene, which extracts columns of genes from supplementary tables. Genes are given as human symbols even where the study used another organism, and not in the table's order.

Column: pone.0134548.s001.xlsx-All_biomarkers-Unnamed_3
Caption: were measured by using commercial photometric tests on an automated Modular P analyzer (Roche/Hitachi; **S1 Dataset**)  Alignment scores.Alignment scores were derived from the NCBI and UniProt websites.(XLSX)  Click here for additional data file
Genes (29): APOA2, GPT, BCHE, LPA, APOB, CKM, GLUD1, APOD, FTH1, GLUD2, CKB, GPT2, APOC3, APOC2, LDHC, LDHA, CRP, LDHB, FTL, APOA1, GGT1, ALB, APOC1, TSHB, GOT2, GOT1, TNNT2, CGA, LOC102724197

Column: pone.0134548.s008.docx-0-Gene_name
Caption: 35 percent higher than in humans (p = 0.15 and 0.27, respectively; Fig 2, **S2 Table**)  Expression data of genes analyzed in this study.Data derived from [47, 114, 115].(DOCX)  Click here for additional data file
Genes (16): BLVRA, BLVRB, GPD2, HMOX1, ME1, ALB, NPPB, MBP, GRIN1, NRGN, UGT1A1, GPD1, ACLY, HMOX2, ACACA, FASN
